Gene lists read by software from the paper's tables and supplementary files (Rummagene). Names were converted to human gene symbols, whatever the organism studied; row order is not kept.

Genes (1747): A3GALT2, AAGAB, ABCA1, ABCA12, ABCA3, ABCB11, ABCB6, ABCB8, ABCC1, ABCC12, ABCC3, ABCC4, ABCC5, ABCF1, ABCF2, ABCF3, ABHD12, ABHD4, ABI1, ABI2, ABI3, ABI3BP, ABL2, ABTB2, ABTB3, ACACB, ACLY, ACOD1, ACOT11, ACOT7, ACP5, ACSF3, ACTC1, ACY3, ADAM11, ADAM22, ADAMTS1, ADAMTS12, ADAMTS13, ADAMTS14, ADAMTS15, ADAMTS18, ADAMTS9, ADCY2, ADCY3, ADCY7, ADM, ADNP2, ADO, ADPRM, ADPRS, ADRB2, AFF1, AFF3, AGAP2, AGFG1, AGK, AGR2, AGRN, AGTR1, AGTR2, AGXT, AGXT2, AHDC1, AHNAK, AHR, AIFM3, AK3, AKNA, AKT1, ALDH9A1, ALG10, ALG14, ALG3, ALKBH1, ALKBH5, ALKBH7, ALOXE3, ALS2, AMBP, AMOT, ANGPT2, ANGPTL7, ANKFN1, ANKK1, ANKRD1, ANKRD13A, ANKRD28, ANKRD50, ANKRD9, ANKS6, ANLN, ANP32B, ANXA13, ANXA3, ANXA6, AP4B1, AP4E1, AP4M1, AP5B1, AP5S1, APEH, APEX1, APEX2, APLP1, APOA4, APOD, APOL1, APP, APTX, AQP3, AQP8, ARAP1, ARAP2, ARF4, ARHGAP20, ARHGAP32, ARHGEF10, ARHGEF11, ARHGEF15, ARHGEF16, ARHGEF18, ARHGEF25, ARHGEF37, ARHGEF5, ARIH1, ARL10, ARL15, ARL2, ARL4A, ARL5A, ARL5B, ARMC10, ARMC2, ARMC3, ARMC5, ARMC6, ARMC7, ARPC4, ARSB, ART5, ARV1, ASB1, ASB12, ASB13, ASB3, ASCC1, ASGR2, ASMT, ASPN, ATAD1, ATAD2, ATG101, ATG13, ATG16L1, ATG16L2, ATG5, ATP2A1, ATXN10, AURKA, AURKB, AUTS2, AVIL, AXIN2, B2M, B3GALT2, B3GAT3, B3GLCT, B3GNT2, B3GNT3, B3GNT5, B3GNT7, B4GALNT3, B4GALNT4, B4GALT1, BACE2, BAG1, BAG2, BAG3, BATF, BCKDK, BCL10, BCL11A, BCL11B, BCL2L10, BDKRB2, BGLAP, BGN, BHMT, BICD1, BIN2, BIRC5, BLK, BLNK, BLOC1S5, BMP2, BMP8B, BMS1, BNC1, BNIP2, BNIP3, BNIP3L, BOC, BOK, BOLA1, BORCS6, BPGM, BRAP, BRD8, BRF2, BRMS1, BRPF3, BSCL2, BTBD10, BTBD9, BTK, BUD23, C19orf12, C1QC, C1QTNF2, C1QTNF5, C1QTNF7, C1QTNF9, C6, C7, CA2, CA4, CACNG6, CADPS, CALB2, CALD1, CALU, CAMK1, CAMK2B, CAMLG, CAPN1, CAPN15, CAPN2, CAPN3, CAPN5, CAPN9, CARD10, CARD11, CARD14, CASK, CASP1, CASP2, CASP3, CASP7, CAV1, CBFA2T2, CBLC, CBLL1, CBX7, CCBE1, CCDC39, CCDC47, CCL17, CCL20, CCL25, CCL28, CCL4, CCL5, CCNA2, CCNB1, CCNB3, CCND2, CCNE1, CCNG2, CCNH, CCS, CCT4, CCT5, CCT6A, CCT8, CD163, CD2, CD200, CD28, CD2AP, CD34, CD3D, CD3E, CD4, CD6, CD7, CD80, CD84, CD8A, CD96, CDC20, CDC37, CDCA8, CDH11, CDH16, CDH26, CDK6, CDKAL1, CDO1, CDT1, CEBPB, CEBPD, CELSR1, CENPA, CENPE, CENPF, CENPI, CENPK, CENPL, CENPN, CENPT, CEP104, CEP164, CEP350, CEP55, CEP70, CEP97, CERK, CERT1, CFAP298, CFD, CFL1, CGAS, CGN, CH25H, CHAT, CHCHD2, CHD5, CHL1, CHMP7, CHPF2, CHRDL2, CHRNA1, CHRNA7, CHRNB1, CHRNB3, CHRNE, CHST15, CIB3, CIC, CIITA, CILP, CIT, CITED4, CKAP2, CKS1B, CLEC3B, CLGN, CLIC5, CLTC, CMKLR2, CNDP2, CNGA1, CNGB3, CNP, CNST, CNTF, CNTFR, CNTN1, CNTN3, CNTN4, CNTN5, CNTNAP2, COBLL1, COCH, COMT, COQ3, CORIN, CORO7, COX8A, CPB1, CPT1A, CPT2, CPVL, CPXM2, CPZ, CRABP1, CRABP2, CRB3, CREB3, CREM, CRLF1, CRPPA, CRYAA, CSK, CTNNB1, CTSD, CTSF, CTSH, CTSK, CTSL, CTSO, CTSZ, CUL2, CUL3, CWC15, CWC27, CXCL12, CYB5A, CYCS, CYP24A1, CYP27A1, CYP27B1, CYP27C1, CYP3A4, CYP46A1, CYP4F3, CYP51A1, CYP8B1, CYSLTR1, DAG1, DAPK1, DBR1, DCK, DCP1B, DCTN1, DCTN2, DCTN3, DCTN4, DCTN6, DCX, DDA1, DDB2, DDI1, DDX1, DDX28, DDX59, DEGS1, DERL1, DES, DGAT2, DGLUCY, DHCR7, DHRS1, DHRS11, DHRS13, DHX30, DHX57, DIO3, DIP2B, DIS3L2, DISC1, DLG1, DLX2, DLX3, DLX5, DMBT1, DMGDH, DMRT2, DNA2, DNAI1, DNAI7, DNAJA1, DNAJA2, DNAJA3, DNAJB1, DNAJB12, DNAJB13, DNAJB2, DNAJB5, DNAJB9, DNAJC1, DNAJC15, DNAJC16, DNAJC2, DNAJC21, DNAJC25, DNAJC27, DNAJC30, DNAJC5, DNAJC7, DNM1L, DNMBP, DNMT3B, DNPH1, DOCK1, DOCK5, DOHH, DOK1, DOK7, DPAGT1, DPH5, DPM1, DPM3, DPP10, DPP3, DPP6, DPP7, DPP9, DRAM1, DSC2, DSCAML1, DSG2, DSN1, DSP, DUS2, DUSP1, E2F2, E2F6, EBP, ECE1, ECM2, ECPAS, EDA, EDAR, EDARADD, EDC3, EDN3, EDNRA, EDNRB, EEF1A1, EEF1AKMT4, EEF2K, EFEMP2, EFHD2, EHD1, EHF, EIF2AK1, EIF2AK2, EIF2AK4, EIF2B2, EIF2B4, EIF2B5, EIF2D, EIF2S2, EIF3C, EIF3J, EIF4B, EIF4E, EIF4EBP1, EIF4G1, EIF5, EIF5A, EIF5B, EIF6, ELL, ELMO3, ELOVL7, EMC10, EMILIN1, ENDOG, ENPP2, EPHB6, EPS8, ERAP1, ERAP2, ERGIC1, ERN1, ERO1A, ETV5, EVL, EXT1, EYA2, EZH1, F10, F2, F5, F7, FAAH, FABP3, FADD, FADS6, FAF1, FAM111A, FANCD2, FANCF, FARP1, FASN, FASTK, FAXDC2, FBLN5, FBXL18, FBXL19, FBXL3, FBXO30, FBXO42, FBXO9, FBXW9, FDPS, FDX2, FDXR, FER1L6, FGF1, FGF2, FHL2, FHL3, FHOD1, FIG4, FJX1, FKBP14, FKBP2, FKBP7, FKBPL, FLNA, FMN1, FMNL1, FMOD, FNDC7, FNTB, FOLR1, FOS, FOSL2, FOXO1, FOXO3, FOXRED1, FRAS1, FRAT2, FRMD1, FRMPD1, FSCN1, FSD1, FST, FSTL3, FUBP1, FUCA1, FUT9, FXYD6, FZD3, FZD6, GAA, GADD45A, GAL3ST1, GALK2, GART, GAS7, GATA3, GATM, GBGT1, GCLC, GCLM, GDF15, GDPD2, GDPGP1, GEMIN4, GEMIN5, GET4, GFI1, GHR, GINS3, GIPR, GLA, GLDN, GLI1, GLI3, GLIPR1, GLIPR2, GLMN, GM2A, GNA13, GNA14, GNA15, GNAS, GNB2, GNB3, GNG12, GNG2, GNMT, GNPAT, GPA33, GPC1, GPD1, GPNMB, GPR137, GPR84, GPRC5A, GPRC6A, GPSM2, GPX4, GRAP, GRB10, GRB14, GRIA3, GRID1, GRM2, GRN, GRSF1, GSN, GSS, H2BC21, HAAO, HABP2, HAMP, HAPLN3, HAX1, HBEGF, HCCS, HDAC7, HDDC3, HDX, HEATR3, HEATR6, HECTD1, HELZ2, HEMK2, HEPACAM, HEPH, HERC1, HERC2, HERC4, HES1, HGF, HIF1A, HIF1AN, HIKESHI, HIP1, HLCS, HLF, HMGB1, HMGB2, HMGCR, HMGCS1, HMGN1, HMOX1, HNMT, HNRNPL, HOGA1, HOOK1, HOOK2, HOOK3, HOXA11, HP, HPCAL1, HPGD, HPX, HSD11B2, HSD17B3, HSD17B7, HSF1, HSH2D, HSPA4, HSPB1, HSPB6, HSPB8, HSPBAP1, HTR2A, HTRA3, HUNK, HYDIN, HYOU1, ICA1, ID1, ID3, ID4, IFIT5, IFT122, IFT46, IFT80, IGF1, IGFBP1, IGFBP2, IGFBP5, IGFBP6, IGFBP7, IGH, IHH, IL17RE, IL1B, IL1RAP, IL20RA, IL20RB, IL31RA, IL4I1, IL6, IMP3, IMP4, INCENP, ING2, ING3, INHBB, INPP4A, INPP5A, INS, INTS12, INTS4, INTS5, IPPK, IQCJ, IQGAP1, IREB2, IRF1, IRF2, IRF4, IRF6, IRF7, IRS2, ISCA2, ISCU, ISM1, ISY1, ITGA10, ITGB1BP2, ITGB5, ITGB6, ITK, ITPK1, ITPR2, ITPR3, ITSN1, JAK2, JAK3, JAM3, JAZF1, JDP2, JUP, KANK1, KANSL2, KAT14, KBTBD11, KBTBD12, KBTBD8, KCNAB1, KCNE4, KDF1, KERA, KHK, KIF14, KIF15, KIF22, KIF23, KIF3A, KIF4A, KIFC1, KITLG, KLC1, KLF2, KLF3, KLF4, KLF5, KLHL11, KLHL15, KLHL21, KLHL30, KLHL38, KLKB1, KMT2C, KMT5A, KREMEN1, KRR1, KRT1, KRT2, KSR1, KSR2, L2HGDH, L3HYPDH, LAMB1, LAMB2, LAMB3, LAMB4, LAMC2, LAMC3, LARP4, LASP1, LBP, LBR, LCK, LDLR, LEF1, LGALS3, LGALS3BP, LGI1, LGI2, LGI3, LIMCH1, LIMK1, LIMK2, LIN54, LIN7A, LINS1, LIPG, LIPT1, LITAF, LMBR1L, LMCD1, LMLN, LMNB1, LMO4, LMX1A, LNPK, LOX, LRRC56, LRRK1, LRSAM1, LSG1, LSM5, LTA4H, LTB4R, LTB4R2, LTBP1, LUC7L2, LUM, LYVE1, MACC1, MAGI3, MAK, MALT1, MAP4, MAP7, MAP7D1, MAP7D2, MAP9, MARCO, MARVELD3, MAU2, MBNL1, MBP, MCL1, MCM2, MCM6, MCUB, MDM2, MED1, MED13, MED16, MED17, MED22, MED28, MED7, MEGF6, MEIS2, MEP1A, MEP1B, METTL21C, METTL5, METTL6, MFAP2, MFAP4, MFAP5, MFF, MFGE8, MFN1, MGA, MICAL1, MICALL1, MICU2, MINPP1, MKI67, MKLN1, MLKL, MLX, MMACHC, MMD, MMP11, MMP13, MMP15, MMP2, MMP20, MMP28, MMP3, MMP9, MNMIP1, MOG, MOGS, MORC1, MOS, MPC1, MPP1, MPRIP, MPV17, MRAP, MRM3, MRPL41, MRPL44, MRPL48, MRPS23, MRTO4, MSH5, MSLN, MSS51, MTHFD1L, MTHFD2, MTHFR, MTHFS, MTPAP, MTSS1, MTX1, MUC15, MUC2, MUC5AC, MUL1, MUSK, MXRA5, MYBPC1, MYC, MYL2, MYLK, MYNN, MYO10, MYO16, MYO5A, MYO6, MYOC, MYOF, MYOT, MYZAP, NAA38, NAAA, NAGA, NAGLU, NAGPA, NAMPT, NAPEPLD, NAV2, NBL1, NCAPD3, NCK1, NCS1, NDEL1, NDUFAF3, NDUFAF4, NDUFB6, NDUFS1, NEB, NECTIN4, NEDD4L, NEDD8, NEK2, NEK6, NEO1, NEURL2, NF1, NF2, NFAT5, NFIX, NFKBIA, NFKBIZ, NGF, NID1, NKTR, NKX6-3, NLRX1, NMT1, NOB1, NODAL, NOP2, NOP58, NOS1, NOTCH1, NOTCH3, NOTUM, NOXA1, NPC1, NPEPPS, NPM1, NPNT, NPRL3, NPTN, NPY2R, NR1D1, NR1D2, NRAP, NRBF2, NRBP1, NRCAM, NRG1, NRG4, NSD1, NSRP1, NSUN4, NUDT2, NUDT5, NUMA1, NUMBL, NUP133, NUP88, NUS1, OBSL1, OCLN, OGT, OPA1, OS9, OTOF, OTUB2, OTX1, P2RY1, P2RY10, P2RY14, P2RY2, P3H3, P4HTM, PACS2, PAICS, PAK6, PALLD, PARD3, PARG, PARP9, PASK, PBK, PCBP2, PCNT, PCOLCE, PCSK7, PCYT1A, PCYT2, PDCD4, PDE12, PDE2A, PDE4A, PDE4DIP, PDE6C, PDE6G, PDGFA, PDP1, PDSS2, PDZD2, PEPD, PER1, PERP, PEX11B, PEX3, PFKFB3, PFKFB4, PGF, PGLYRP1, PGM2L1, PHAX, PHF5A, PHF6, PHKG1, PHOSPHO1, PHOSPHO2, PI4KB, PICALM, PIF1, PIGB, PIK3CG, PIKFYVE, PIM2, PINX1, PIR, PITPNM1, PITX2, PKN2, PKN3, PKP1, PKP2, PLA2G15, PLAU, PLD5, PLEK, PLEKHG4, PLEKHG6, PLEKHM1, PLK1, PLK4, PLPP6, PLS3, PLVAP, PMP22, PMS2, PMVK, POF1B, POGZ, POLDIP2, POLDIP3, POLK, POLL, POLR1F, POMGNT1, PON1, POSTN, PPHLN1, PPIF, PPL, PPP1R11, PPP1R27, PPP1R3A, PPP1R9B, PPP2R3A, PPP5C, PPWD1, PRCC, PRDM15, PRDX6, PREP, PRF1, PRKCB, PRKCD, PRKCH, PRKD1, PRKDC, PRMT6, PRMT7, PRORP, PRPF31, PRPF38A, PRSS21, PRSS23, PRSS27, PRTFDC1, PSD, PSMA1, PSMA2, PSMA3, PSMA4, PSMA5, PSMA6, PSMA7, PSMB1, PSMB2, PSMB3, PSMB4, PSMB5, PSMB6, PSMB7, PSMD10, PSMD5, PSME4, PSTPIP2, PTCD1, PTCH1, PTCH2, PTEN, PTGDS, PTGER1, PTGER4, PTGES3, PTH1R, PTH2, PTMA, PTP4A2, PTPDC1, PTPN23, PTPN7, PTPRD, PTPRG, PTPRK, PTPRN, PTPRS, PTTG1, PURB, PVALB, PXK, RAB10, RAB12, RAB13, RAB14, RAB15, RAB19, RAB1A, RAB1B, RAB20, RAB21, RAB23, RAB24, RAB25, RAB27B, RAB2A, RAB32, RAB37, RAB39B, RAB3D, RAB4B, RAB5A, RAB5B, RAB6A, RAB7A, RAB8B, RABGEF1, RABGGTA, RABGGTB, RABL3, RAD54B, RAD54L2, RAD9A, RAF1, RALGDS, RAMAC, RAMP3, RANGAP1, RAPH1, RASL11B, RASSF6, RB1CC1, RBL1, RBM12, RBM47, RCC1, RDH14, RDH8, RDX, RECQL, REG4, REL, RERG, RERGL, RGMA, RHOA, RHOB, RICTOR, RIF1, RILP, RILPL1, RIOK2, RIPK4, RMND1, RND1, RND2, RND3, RNF111, RNF144A, RNF170, RNF180, RNF213, RNF34, RNF6, RNFT1, RNGTT, RNMT, RNPC3, ROBO1, RPA3, RPH3A, RPP25, RPP38, RRM1, RRM2, RRP1, RRP12, RRS1, RSF1, RSPO1, RTKN, RTN3, RTN4, RUFY3, RUSC2, S100A10, S100A14, S100A4, S100P, SACK1H, SAFB, SAMHD1, SAMSN1, SAMTOR, SARDH, SASH1, SASH3, SATB2, SBK1, SCAMP1, SCARF1, SCEL, SCGN, SCML2, SCML4, SCN3B, SCO2, SDC3, SDC4, SDF4, SDHAF1, SDR16C5, SEC13, SEC24B, SEC61A1, SELENOI, SELENOT, SENP6, SEPSECS, SEPTIN4, SERGEF, SERPINE2, SERPINI1, SETBP1, SETD3, SETDB2, SFI1, SFRP1, SFRP2, SFXN2, SFXN5, SGCA, SGCB, SGK1, SGK3, SGO1, SGPP2, SGTA, SH2D5, SH3BGR, SH3BP5, SH3D19, SH3YL1, SHC2, SHH, SIAH1, SIK1, SIK2, SIX1, SIX2, SIX4, SLC16A1, SLC16A3, SLC16A4, SLC16A5, SLC16A7, SLC16A9, SLC17A9, SLC22A13, SLC22A16, SLC25A26, SLC25A42, SLC25A46, SLC25A48, SLC35A2, SLC35A4, SLC35E2B, SLC35E3, SLC35E4, SLC35F5, SLC37A3, SLC43A2, SLC46A2, SLC46A3, SLC67A1, SLC7A6, SLIT1, SLK, SLU7, SMC2, SMC4, SMC6, SMCR8, SMG8, SMO, SMPD3, SMPD4, SMU1, SNAI1, SNAP29, SNAPC1, SNRK, SNRNP35, SNX16, SNX21, SNX27, SOD3, SON, SORL1, SORT1, SOX9, SP1, SP140, SP6, SP7, SPAG1, SPAG5, SPART, SPATA6, SPDEF, SPEG, SPG21, SPIC, SPINT1, SPINT2, SPON1, SPPL2B, SPR, SPRY1, SPTB, SQSTM1, SRC, SRD5A2, SRF, SRP14, SRP19, SRP68, SRP72, SRP9, SRPK2, SRPRA, SRPX, SRXN1, ST3GAL4, ST3GAL5, STAC, STAM, STAP2, STARD10, STARD3, STAT1, STAT3, STAT4, STAT5B, STEAP4, STIM1, STIM2, STIP1, STMN1, STRBP, STT3A, STX11, STX18, STX4, STYK1, SUSD6, SVIL, SWAP70, SYCE1, SYNDIG1L, SYNE1, SYNE2, SYNM, SYNPO, SYS1, SYT2, SYT8, SZT2, TAF10, TAF9, TAPBP, TAS1R1, TAS1R3, TAX1BP1, TBC1D10A, TBC1D12, TBC1D15, TBC1D17, TBC1D2, TBC1D7, TBCA, TBCC, TBCD, TBK1, TBKBP1, TBL2, TBX6, TC2N, TCAP, TCF7L2, TCN2, TEC, TECPR1, TECPR2, TECTA, TESK1, TET1, TF, TFAP2C, TFAP4, TFB1M, TFB2M, TFCP2, TFE3, TFR2, TGFA, TGFB2, TGM2, TGM5, THAP7, THAP9, THBS1, THNSL2, THRAP3, TIFA, TIMM10, TIMM10B, TIMM13, TIMM17A, TIMM21, TIMM23, TIMM44, TIMM50, TIMM8A, TIMMDC1, TIMP2, TLR5, TM4SF4, TMA16, TMED7, TMEFF2, TMEM106B, TMEM106C, TMEM129, TMEM150A, TMEM175, TMEM196, TMEM33, TMPRSS2, TMPRSS4, TMPRSS7, TMPRSS9, TMSB15A, TMSB4X, TMX2, TNIK, TNK1, TNNI2, TNNT2, TNS1, TOB1, TOMM22, TOMM40, TOP1, TOP2A, TOP6BL, TOPORS, TP53INP2, TP63, TP73, TPM1, TPP2, TPX2, TRAF4, TRAK1, TRIB3, TRIM13, TRIM16, TRIM35, TRIM36, TRIM39, TRIM44, TRIM45, TRIM47, TRIM62, TRIM66, TRIM69, TRIP4, TRPC1, TRPC6, TRPM1, TRPM4, TRPV6, TRUB2, TSC1, TSC2, TSEN54, TSHB, TSLIG3B, TSPAN16, TSPAN18, TSPAN3, TSPAN8, TSR1, TSR2, TSTD1, TTC1, TTC38, TTC7A, TTF2, TTL, TTLL1, TTLL10, TTLL4, TUBB, TYRP1, TYW1, TYW5, U2AF1, UAP1, UBAC2, UBE2F, UBE2O, UBE2Q1, UBE2V1, UBE3C, UBL4A, UBR1, UBR3, UCHL1, UFD1, UFL1, ULK1, UMODL1, UNC45B, UQCC3, URB2, USE1, USH1G, USP15, USP2, USP25, USP31, USP6NL, UTP11, UTP15, UTP20, VAMP7, VAMP8, VASN, VASP, VEGFA, VIPR2, VIRMA, VIT, VMA12, VMP1, VPS16, VPS35, VPS4A, VPS52, VTN, VWA1, VWA7, VWC2, VWF, WAC, WAPL, WAS, WDFY4, WDR37, WDR53, WDR83OS, WFIKKN1, WHAMM, WHR1, WNT4, WSB1, XK, XPO5, XPOT, XRCC2, XRCC4, YAF2, YES1, YIF1A, YKT6, YWHAE, ZAP70, ZBED1, ZBED4, ZBTB14, ZBTB2, ZBTB49, ZBTB7A, ZC3H13, ZC3H18, ZCCHC4, ZCCHC9, ZEB2, ZFAND1, ZFR, ZFYVE1, ZFYVE26, ZHX3, ZIC1, ZIC5, ZMYND19, ZMYND8, ZNF106, ZNF462, ZNF513, ZNF516, ZNF644, ZNF750
Column: Table2.xlsx-C-vs-IN_total_DEG-KO_gene

Genes (890): A3GALT2, ABCA12, ABCA3, ABCB11, ABCB8, ABCC12, ABCC3, ABHD12, ABI2, ABI3, ABI3BP, ABTB2, ABTB3, ACOT11, ACP5, ADAM11, ADAMTS12, ADAMTS14, ADAMTS18, ADCY2, ADCY3, ADCY7, ADM, ADNP2, AFF3, AGAP2, AGFG1, AGR2, AGRN, AGXT, AGXT2, AHDC1, AHNAK, AHR, AIFM3, AK3, AKNA, ALG10, ALOXE3, AMBP, AMOT, ANKFN1, ANKK1, ANKRD13A, ANKRD50, ANLN, ANXA3, AP5S1, APEX1, APEX2, APLP1, APOA4, APOD, APOL1, AQP3, ARAP1, ARAP2, ARHGAP32, ARHGEF10, ARHGEF11, ARHGEF15, ARHGEF16, ARHGEF18, ARHGEF5, ARL10, ARL15, ARL4A, ARMC3, ARPC4, ARSB, ASMT, ASPN, ATAD2, ATG16L2, ATP2A1, AURKA, AURKB, AUTS2, AVIL, AXIN2, B2M, B3GALT2, B3GLCT, B3GNT2, B3GNT3, B3GNT7, B4GALNT3, B4GALNT4, B4GALT1, BACE2, BCL10, BCL11A, BCL11B, BCL2L10, BDKRB2, BGLAP, BGN, BHMT, BICD1, BIN2, BIRC5, BLK, BLNK, BMP2, BMP8B, BNC1, BNIP2, BOC, BOK, BRPF3, BTK, C1QC, C1QTNF2, C1QTNF5, C1QTNF7, CA4, CACNG6, CADPS, CALB2, CALD1, CALU, CAMK1, CAMK2B, CAPN1, CAPN15, CAPN2, CAPN3, CAPN5, CAPN9, CARD10, CARD11, CARD14, CASK, CASP1, CASP2, CASP3, CASP7, CAV1, CBFA2T2, CBLC, CCBE1, CCDC39, CCL17, CCL20, CCL25, CCL28, CCL4, CCL5, CCNA2, CCNB1, CCNB3, CCND2, CCNE1, CCNG2, CD163, CD2, CD200, CD28, CD2AP, CD34, CD3D, CD3E, CD4, CD6, CD7, CD80, CD84, CD8A, CD96, CDC20, CDCA8, CDH11, CDH26, CDK6, CELSR1, CENPA, CENPE, CENPF, CENPI, CENPK, CENPL, CENPN, CENPT, CEP55, CEP70, CERK, CERT1, CFL1, CGAS, CGN, CHAT, CHD5, CHL1, CHRDL2, CHRNA7, CIC, CIITA, CILP, CIT, CKAP2, CKS1B, CLEC3B, CNGA1, CNGB3, CNST, CNTFR, CNTN3, CNTN4, CNTN5, CNTNAP2, COBLL1, COCH, COMT, CORO7, CPT1A, CPXM2, CRABP1, CRABP2, CRB3, CREB3, CSK, CTNNB1, CTSH, CTSK, CTSO, CXCL12, CYP27A1, CYP27B1, CYP27C1, CYP46A1, CYP8B1, CYSLTR1, DAG1, DCK, DCX, DDB2, DES, DGAT2, DGLUCY, DHRS11, DHRS13, DIP2B, DLG1, DLX2, DLX3, DLX5, DMBT1, DMGDH, DMRT2, DNA2, DNAJB9, DNM1L, DNMBP, DNMT3B, DNPH1, DOCK1, DOCK5, DOK1, DPP10, DPP6, DRAM1, DSC2, DSCAML1, DSG2, DSN1, DSP, E2F2, ECE1, ECM2, EDA, EDAR, EDARADD, EDC3, EDN3, EDNRB, EEF1A1, EFHD2, EHF, EIF2AK2, EIF2AK4, ELL, ELMO3, ENPP2, EPHB6, EPS8, ERAP1, ERAP2, ERN1, EVL, EXT1, EYA2, EZH1, F7, FAAH, FADD, FAM111A, FANCD2, FARP1, FASN, FBXL19, FBXO9, FDXR, FER1L6, FHL2, FHL3, FJX1, FKBP14, FKBP7, FLNA, FMN1, FMNL1, FMOD, FNDC7, FOLR1, FOXO1, FOXO3, FOXRED1, FRAS1, FRMD1, FSCN1, FSD1, FST, FUCA1, FUT9, FZD3, FZD6, GAA, GAL3ST1, GALK2, GART, GATA3, GATM, GBGT1, GCLC, GDPD2, GFI1, GHR, GIPR, GLA, GLI1, GLI3, GM2A, GNA13, GNA14, GNA15, GNAS, GNB2, GNB3, GNG2, GNMT, GNPAT, GPA33, GPC1, GPD1, GPNMB, GPR137, GPRC5A, GPRC6A, GPSM2, GRB14, GRIA3, GRID1, GRN, GSN, GSS, HAAO, HAPLN3, HDAC7, HDX, HELZ2, HERC4, HES1, HGF, HLCS, HLF, HMGB1, HMGB2, HMGN1, HNRNPL, HOGA1, HOOK1, HPGD, HPX, HSD17B3, HSH2D, HTR2A, HTRA3, HUNK, HYDIN, ICA1, ID1, ID3, ID4, IFIT5, IFT122, IFT80, IGF1, IGFBP2, IGFBP5, IGFBP7, IGH, IHH, IL17RE, IL20RA, IL20RB, IL31RA, IL4I1, INCENP, ING2, INPP4A, INPP5A, INS, IQGAP1, IRF1, IRF2, IRF4, IRF6, IRF7, ISM1, ITGA10, ITGB5, ITGB6, ITK, ITPK1, ITPR2, ITPR3, ITSN1, JAK2, JAK3, JAZF1, JDP2, JUP, KANK1, KBTBD11, KCNAB1, KDF1, KERA, KIF14, KIF15, KIF22, KIF23, KIF4A, KIFC1, KITLG, KLF2, KLF3, KLF4, KLF5, KLHL11, KLKB1, KMT2C, KMT5A, KREMEN1, KRT1, KRT2, KSR2, L2HGDH, L3HYPDH, LAMB1, LAMB2, LAMB4, LAMC3, LASP1, LBP, LBR, LCK, LDLR, LEF1, LGALS3, LGALS3BP, LGI3, LIMCH1, LIMK2, LITAF, LMBR1L, LMCD1, LMX1A, LOX, LRRK1, LTB4R2, LTBP1, LUM, MACC1, MAGI3, MAK, MALT1, MAP7, MAP9, MARVELD3, MAU2, MBP, MCM2, MCM6, MCUB, MED13, MED22, MEGF6, MEIS2, MEP1A, MEP1B, METTL21C, MFAP2, MFAP4, MFAP5, MGA, MICAL1, MICALL1, MICU2, MINPP1, MKI67, MLKL, MMP11, MMP15, MMP2, MMP20, MMP28, MMP3, MNMIP1, MOG, MORC1, MOS, MPRIP, MSH5, MSLN, MTSS1, MTX1, MUC15, MUC2, MUC5AC, MXRA5, MYBPC1, MYL2, MYLK, MYO10, MYO5A, MYO6, MYOF, MYZAP, NAAA, NAGA, NAGLU, NAPEPLD, NAV2, NBL1, NCAPD3, NDEL1, NEB, NECTIN4, NEK2, NEO1, NF1, NF2, NFAT5, NFIX, NFKBIZ, NGF, NKTR, NLRX1, NOS1, NOTCH1, NOTCH3, NOTUM, NOXA1, NPNT, NPTN, NPY2R, NR1D1, NR1D2, NRBP1, NRCAM, NRG1, NRG4, NSD1, NUMA1, OCLN, OGT, OTOF, OTUB2, P2RY1, P2RY10, P2RY14, P2RY2, P3H3, P4HTM, PAICS, PAK6, PARD3, PARG, PARP9, PASK, PBK, PCNT, PCOLCE, PDCD4, PDE2A, PDE4DIP, PDE6C, PDE6G, PDGFA, PDZD2, PER1, PERP, PHF6, PHKG1, PHOSPHO1, PIF1, PIK3CG, PIKFYVE, PIM2, PIR, PITPNM1, PITX2, PKN2, PKP1, PKP2, PLAU, PLEKHG4, PLEKHG6, PLK1, PLK4, PLPP6, PLS3, PMP22, POF1B, POGZ, POLK, PON1, POSTN, PPHLN1, PPL, PPP1R3A, PPP1R9B, PPP2R3A, PRDM15, PRF1, PRKCB, PRKCD, PRKCH, PRKD1, PRKDC, PRSS21, PRSS23, PRSS27, PRTFDC1, PSD, PSMA6, PSMB6, PSMB7, PSTPIP2, PTCH1, PTCH2, PTGDS, PTGER4, PTMA, PTPN7, PTPRD, PTPRK, PTPRS, PTTG1, PVALB, RAB13, RAB15, RAB19, RAB25, RAB27B, RAB32, RAB37, RAB39B, RAB3D, RAB8B, RAD54B, RASSF6, RBL1, RBM12, RBM47, RDH8, REG4, REL, RERG, RGMA, RIF1, RILP, RIPK4, RND2, RNF144A, RNF213, RNF34, RNPC3, ROBO1, RPH3A, RRM1, RSPO1, RTKN, S100A10, S100A14, S100A4, S100P, SACK1H, SAFB, SAMHD1, SARDH, SASH3, SATB2, SBK1, SCAMP1, SCEL, SCGN, SCML2, SCML4, SCN3B, SDC3, SDC4, SEC24B, SEPTIN4, SETBP1, SFI1, SFRP1, SFRP2, SFXN2, SFXN5, SGK3, SGO1, SGPP2, SH2D5, SH3BGR, SH3D19, SH3YL1, SHC2, SHH, SIX4, SLC16A1, SLC16A4, SLC16A7, SLC17A9, SLC22A13, SLC35A2, SLC35E2B, SLC35F5, SLC46A2, SLC46A3, SLIT1, SMC2, SMC4, SMC6, SMO, SMPD3, SNAI1, SOD3, SON, SORL1, SORT1, SOX9, SP1, SP140, SP6, SP7, SPAG5, SPDEF, SPG21, SPIC, SPINT1, SPINT2, SPON1, SPTB, SRC, SRD5A2, SRPK2, SRPX, ST3GAL4, ST3GAL5, STAP2, STARD10, STAT1, STAT4, STAT5B, STIM1, STMN1, STRBP, STT3A, STX11, SWAP70, SYCE1, SYNDIG1L, SYNE1, SYNE2, SYNPO, SYT2, SYT8, TAPBP, TAS1R1, TAS1R3, TBC1D10A, TBC1D2, TBX6, TC2N, TCF7L2, TEC, TECPR1, TECTA, TESK1, TET1, TFAP2C, TFAP4, TFCP2, TFR2, TGFB2, TGM2, THAP7, THAP9, THRAP3, TMEFF2, TMEM106B, TMEM129, TMEM196, TMPRSS2, TMPRSS4, TMPRSS7, TMPRSS9, TMSB15A, TNIK, TNK1, TNNI2, TNNT2, TNS1, TOP1, TOP2A, TOP6BL, TP63, TP73, TPX2, TRAF4, TRIM13, TRIM16, TRIM35, TRIM36, TRIM39, TRIM44, TRIM45, TRIM47, TRIM62, TRIM66, TRPC1, TRPC6, TRPM1, TRPM4, TRPV6, TSPAN16, TSPAN3, TSPAN8, TSTD1, TTC38, TTLL1, TTLL10, TUBB, TYRP1, TYW1, UBE2Q1, ULK1, USP31, USP6NL, VAMP8, VASN, VASP, VIPR2, VIT, VPS4A, VWA1, VWC2, WAS, WDFY4, WFIKKN1, WNT4, XK, XRCC4, YAF2, YES1, ZAP70, ZBED1, ZBED4, ZBTB7A, ZC3H13, ZEB2, ZHX3, ZIC1, ZIC5, ZMYND8, ZNF462, ZNF516, ZNF644, ZNF750
Column: Table5.xlsx-C-vs-IN_total_down_DEG-KO_gene

Paper: PMC12307142
